Source: Rummagene, which extracts columns of genes from supplementary tables. Genes are given as human symbols even where the study used another organism, and not in the table's order.

Genes (10): AGXT AHSG ALDH8A1 CPB2 EHHADH F2 PLG SERPIND1 SERPINF2 SHMT1
Column: ott-12-8355.nxml--Gene_Symbol
Caption: the top 10 genes evaluated by connectivity degree in the PPI network were identified (**Table 3**)  Top 10 Hub Genes With Higher Degree Of ConnectivityF2PLGEHHADHAGXTAHSGCPB2ALDH8A1SERPIND1SERPINF2SHMT1

Paper: PMC6793468
